Paper: PMC9351068
Source: Rummagene, which extracts columns of genes from supplementary tables. Genes are given as human symbols even where the study used another organism, and not in the table's order.

Column: 13073_2022_1083_MOESM1_ESM.xlsx-Table_S5-Unnamed_1
Caption: A total of 75 synchronous primary tumors, **1**  Additional file 1: Table S1. WGS sample information and somatic genomic alteration counts. Table S3. Filtered copy-number alteration calls. Table S4. Filtered structural variant calls. Table S5. MutSig2CV results for patient-level information. Table S6. MutSig2CV results for tumor-level information. Table S7. Recurrent non-coding variants. Table S8. Results of the signaling pathway analysis. Table S9. Results of chromosome mapping analysis
Genes (20): SH2B3, FMO5, ZNF845, TNRC6B, ZNF709, GPX5, CASQ1, ZNF780B, CDC27, CDKN1B, RPP30, TMEM255B, KRAS, RB1, USP48, RBM12B, HMOX2, ZNF586, TRIOBP, TP53

Column: 13073_2022_1083_MOESM1_ESM.xlsx-Table_S6-Unnamed_1
Genes (20): SH2B3, ZNF709, CDKN1B, ZNF780B, GPX5, ZNF586, TMEM255B, KRAS, RPP30, MUC16, HMOX2, RIBC2, FMO5, TRIOBP, TNRC6B, CASQ1, USP48, F5, CDC27, ZNF845

Column: 13073_2022_1083_MOESM1_ESM.xlsx-Table_S7-Unnamed_3
Genes (9): PIWIL3, PLCB4, ANKHD1, BRAF, SLC35F3, XIRP2, AGFG1, UNC13C, SORCS2
